Paper: PMC9050450
Source: Rummagene, which extracts columns of genes from supplementary tables. Genes are given as human symbols even where the study used another organism, and not in the table's order.

Column: RA-010-C9RA09316H.nxml--Item
Caption: in livers of IUGR animals under Arg or NCG treatment compared with IUGR animals (**Table 6**)  Effects of dietary Arg and NCG supplementation on the mRNA abundance of genes in the liver of IUGR suckling lambsaCATGSH-Px1SOD2Nrf2HO-1NQO1iNOSeNOSBcl-2Bax
Genes (6): BCL2 CAT HMOX1 NOS3 NQO1 SOD2
